Source: Rummagene, which extracts columns of genes from supplementary tables. Genes are given as human symbols even where the study used another organism, and not in the table's order.

Genes (22): AKR1C3, BCL2, C3, CCND1, CD44, CD47, CDKN1A, FAS, GNAS, HSPB1, IL6, IL6R, INHA, INHBA, KIT, LHB, RAC2, SERPINA3, TFF1, TFF3, THBS1, TNFAIP2
Column: v1.xml-Table_4-Gene_ID

Paper: PMC3175631
